Paper: PMC10761011
Gene lists read by software from the paper's tables and supplementary files (Rummagene). Names were converted to human gene symbols, whatever the organism studied; row order is not kept.

Column: KEPI_A_2289786_SM2256.xls-Genes-Unnamed_2; KEPI_A_2289786_SM2256.xls-Genes-Unnamed_6
Caption: -)Supplementary Table 2.xls  Click here for additional data file
Genes (202): ADAM12 AGBL1 AKAP13 ANKFN1 AQP3 ARHGAP23 ARHGAP29 ARHGEF3 ARPP19 ASIC1 ATF6B ATP2B4 ATXN2 AUNIP BABAM2 BCAS3 BEND7 C16orf54 C8orf58 CACNB2 CCDC61 CCDC9B CDC42BPA CDON CECR2 CELF2 CFAP54 CFAP92 CHRNA2 CIRBP CMTM4 COLEC10 COPG2 CRNKL1 CROCC2 CSGALNACT1 CSMD2 CTIF CTNNBL1 CUEDC1 DDX4 DENND1A DGKI DHX37 DLEC1 DNAAF9 DNAH17 DNAH2 DSCAML1 DVL2 ENOPH1 EPB42 ERC1 ESYT2 EVL FBXO16 FGD6 FKBP5 FNDC3B FRMD4B GALNT18 GHR GJB1 GLT8D1 GOLPH3 GPATCH2L GRB10 GRIP1 GSE1 GTF2A2 HECW1 HHAT HIVEP3 IFI16 IQCE IRS2 ITGB3 JARID2 KCNN1 KIAA1549L KIF23 KLHDC10 L3MBTL3 LINGO4 LITAF LMNTD1 LRFN3 LRMDA LSP1 LY9 MACROD1 MARK3 MARK4 MARS1 MDGA1 MEGF6 MGLL MGMT MIER2 MOB2 MOSMO MTCL2 MTMR14 MTUS2 MYOM2 MYT1L NACC2 NCOR1 NFATC2IP NLRC5 NSFL1C OSBPL9 PCED1A PCTP PDE11A PDE6A PDXK PEBP4 PELP1 PLB1 PLCB3 PLCL1 POLR3G PPP1R2 PPP1R42 PRELP PREX1 PRKAR1B PRKN PRPSAP1 PSMG4 PTK7 QRICH2 RAI1 RALGPS1 RBFOX3 RHOA RHOH RIPOR2 RNF212B RNF213 RNF216 RPS6KA2 SACM1L SAR1B SBNO2 SCN8A SDAD1 SDK2 SEL1L3 SELENOT SEPTIN7 SHC1 SIPA1L2 SLC12A4 SLC26A2 SLC39A11 SLC7A5 SLIT3 SMG6 SMPD3 SMPDL3B SMYD3 SND1 SNX25 SORBS1 SORBS2 SORCS3 SPAG17 SPDYE10 STPG4 STXBP6 SUB1 SVEP1 TACR1 TAFA5 TARS3 TCF20 THSD4 THSD7B TMEFF2 TONSL TPX2 TRERF1 TRIM73 TSPOAP1 TTLL4 TULP4 TXNDC11 UBALD2 UBE4A UBXN7 UCK2 UGGT1 VAC14 VGLL4 ZC3H3 ZKSCAN2 ZMIZ1 ZNF589 ZNF689 ZNRF1
